Paper: PMC11257629 (part 4 of 4)
Source: Rummagene, which extracts columns of genes from supplementary tables. Genes are given as human symbols even where the study used another organism, and not in the table's order.

Column: media-11.xls-Liu_et_al-99_early_preterm_genes
Genes (99): RPLP2 HSPA5 PGF TPM4 GPRC5A BASP1 MSI2 IER3 PFKP MPHOSPH8 COX6C FTL NACA CALM3 LEP HMGB2 SLC2A3 ZKSCAN1 MYH10 CPM TUBA1B FMNL2 RAB20 PKM SVIL ZFP36L1 PABPC1 PTGES3 SAT1 RPL23 TTC3 NUCLEOLIN PLS3 PDIA4 FTH1 RPS11 HMGN3 NPM1 NR6A1 TYMS RPS21 TKT FGFR1 PVR COL17A1 PHPT1 GALNT7 ACTB TNS3 IGF2 MYL6 RACK1 ENO1 TCF7L2 SPNS2 KIF21A INPP5B LAMA5 VSIR LY6E CCNE1 SNRPE HSPA2 CDV3 PNISR TJP1 GPX3 BHLHE40 RPL19 PSAP MZT2A EIF2AK4 TUBA1C TMEM256 DDX17 ISM2 SLC2A1 RPL26 HSP90B1 GOLGA4 TMSB10 MKI67 RPL41 YWHAZ MGLL RPS6 GTF3C6 SMC1A TIMP3 C19orf53 PTPRF SH2D4A HMGN1 ZNF704 TENM3 TEAD1 SNX10 N4BP2L2 RGS16

Column: media-11.xls-Li_et_al-Type1_PE
Genes (135): F3 REN ARPC4 IFNAR2 AGTR1 KLK1 VLDLR MTNR1A IL10RA MAP1LC3A EPHB6 PTPRD NTRK3 NUP153 APCS NOTCH4 C5AR1 IL33R SMARCC2 ADORA2A EID2 RHOB FCGR3A TLR3 CDH15 KREMEN1 TIE1 CDCA3 ZNF219 C3AR1 TXK LDLR AAMP ADIPOR2 NAGK TFRC TREM2 NR2F6 NR1H2 ADORA2B COL8A1 UBE2A NES TRIM11 CAT GTF2I ACVR2B UCP2 NFKBIA IL15RA FGFR4 CNR1 HES1 TF SELP EMCN PTPRM F11R EDNRB P2RY2 NTRK2 THBD EPHB1 GLUL ARPC1B TNFRSF25 IGF2R OBSCN IL6R CD8A ADIPOR1 HSPB2 BAX CLEC5A PRDX3 TACR3 DRD4 ELMO1 SKIL EPHA1 PARP1 DNAJC3 IL1R2 NDRG1 TGFBR3 PRNP CCL16 CSF2RA SELL ATP6V1A NRP2 CRHR2 NCSTN PTX3 CALCRL SNTB1 TAP2 ITGAX CSF3R FPR1 MAP1S ADGRL1 TNFRSF8 IFNG MAEA TFAP2A CXCL10 TNFRSF10C DNMT1 TREM1 TNFRSF1B PSPC1 SF3B4 NOTCH3 IL2RA TOE1 ITGAL IL1R1 STK40 ZBTB16 CD53 NRF1 NOC4L EPHB3 IFNGR1 SF3A2 BDKRB2 COMT ITGAM MMP9 LPA IQGAP2 CD63 KCNQ5 SEMA5B

Column: media-11.xls-Li_et_al-Type2_PE
Genes (117): CCR5 GNAI3 RYR1 PIK3R1 NFKB1 RXRA FXR2 MED19 YWHAB SDC1 LRP2 PSEN1 CASP10 C3 TEK PTN AP2A1 MAPK14 HSPA5 RAC1 RHOA MET LYN PPL PHYHIP RASSF1 HSPA8 NGFR HSPA1A PPP2R1A HCK FN1 TSG101 TK1 EGFR CASP3 CSNK1E EEF1A1 MAPK8 CXCL13 FGFR3 YWHAZ PLCG1 ITGB2 GAPDH SETDB1 TGFBR1 TNFRSF1A FGFR1 CEBPA UBR1 NHERF1 KRT18 PICK1 SMAD7 ETS1 JUN ACTG1 YWHAE STX11 TP53 BCL2 VCAN CBL MAPK3 ID1 SHBG MAPK1 EP300 TYROBP PRKCA CEBPG EXOSC4 FOS A2M PDGFRB RHOH ILK PRKCD CCN2 CASP8 EDN1 TFDP2 NCOR2 AXL VIM RAB27A CDKN1A ACVR1 NOS1 NCAM1 ATXN1 AP2M1 DDIT3 IMMT ACTB COXFA4L2 HDAC3 CTNNB1 NFE2L2 CD44 PCNA PQBP1 H2AX CD247 SP1 RAB1A KIT EEF1G NCOA6 MBL2 GADD45A HMOX2 RB1 GRB2 BCL2L1 AKT1

Column: media-11.xls-Li_et_al-34_PE_genes
Genes (34): NFE2L2 PSEN1 KRT18 VLDLR PPL ILK ACTB PTPRM AAMP HSPA8 RAB1A NCOR2 PSPC1 LYN EEF1G NUP153 NRF1 YWHAE SMARCC2 HSPA5 PRKCD F3 IGF2R GADD45A PQBP1 F11R DNMT1 LDLR EDNRB PLCG1 LRP2 YWHAZ FGFR1 TFDP2

Column: media-12.xls-METTL3_peaks_associated_genes-GREAT_version_4_0_4; media-12.xls-1694_fRIP-m6A_genes-Unnamed_1
Genes (101): MT-ND4 RANBP3L PSKH2 AQP7B TBC1D3I KLHL6 DYNLRB2 OR4F29 KCNK12 FAM151B RFLNA ZNF33B CA2 CNNM2 IGSF9B TAF11L8 UBE2J2 MT-CO2 CFAP74 PERP TMEM52 GAGE2A MUC12 KCNJ18 FAM9B PLS3 GATA3 PACRGL SHCBP1 MDGA2 AGTR2 NUPR2 TERF1 SLC1A3 PGK1 BANP TAF11L9 PGC C1QA TRAPPC12 NT5C2 NCOR2 MT-CO3 ROCK1 MT-ATP8 ALG10 KCNB2 GSDMD ADGRA1 EMB ZXDA DUX4 USP14 FAHD2B RAB2B COL18A1 MYT1L MAF ZSCAN30 ANKRD34B SKOR1 TNFAIP3 CFAP46 MUC17 KIF26A LOC102723475 WSB1 H3-7 MT-ND5 TMEFF2 EEF1A1 ANKRD36B MROH6 PIAS1 HDAC4 C14orf180 CD160 MT-ND3 ZNF469 ZNG1E MT-ND4L SLIT2 RNF115 OR4F16 TBL1X NDUFA10 MCF2L2 SPATA19 ZNF24 RABL2B METTL3 ZNF479 ALG10B CCL3L3 FOXD4L5 C1QTNF12 MSH6 ZNF337 EPHA8 MT-ATP6 CCL4L2

Column: media-12.xls-1694_fRIP-m6A_genes-Unnamed_2
Genes (11): TBL1X MSH6 HDAC4 RFLNA WSB1 ROCK1 GATA3 AGTR2 NDUFA10 PLS3 NCOR2
